Paper: PMC9170004
Source: Rummagene, which extracts columns of genes from supplementary tables. Genes are given as human symbols even where the study used another organism, and not in the table's order.

Column: hs9-6-e739-s001.docx-0-Approved_symbol
Genes (71): ABCB6 ABCB7 ABCG5 ABCG8 ADA2 AK1 ALAS2 ALDOA ANK1 ATP11C CDAN1 CDIN1 EPB41 EPB42 EPO G6PD GATA1 GCLC GLRX5 GPI GSS HK1 HSCB HSPA9 KCNN4 KIF23 KLF1 LARS2 LPIN2 NDUFB11 NT5C3A PGK1 PIEZO1 PKLR PUS1 RHAG RPL11 RPL15 RPL18 RPL26 RPL27 RPL31 RPL35 RPL35A RPL5 RPL9 RPS10 RPS15A RPS17 RPS19 RPS24 RPS26 RPS27 RPS27A RPS28 RPS29 RPS7 SEC23B SLC11A2 SLC19A2 SLC25A38 SLC2A1 SLC4A1 SPTA1 SPTB STEAP3 TMPRSS6 TPI1 TRNT1 TSR2 YARS2
